Gene lists read by software from the paper's tables and supplementary files (Rummagene). Names were converted to human gene symbols, whatever the organism studied; row order is not kept.

Genes (7): CALM3, JUN, ATP2A2, SATB1, RYR2, TLX2, GAPDH
Column: oncotarget-06-6811-s001.pdf-1-HRC
Caption: results showed that HRC was highly expressed in most HCC tissues (Figure 1B–1C and **S1A**)

Paper: PMC4466651
